Paper: PMC12474405
Source: Rummagene, which extracts columns of genes from supplementary tables. Genes are given as human symbols even where the study used another organism, and not in the table's order.

Column: toxics-13-00766.nxml-Table_1-Abbreviations
Genes (5): BPGM CAMK2B HYI SMPD3 TH
